Paper: PMC11166348
Source: Rummagene, which extracts columns of genes from supplementary tables. Genes are given as human symbols even where the study used another organism, and not in the table's order.

Column: ppat.1012269.s010.xlsx-Summary_of_TgFBXL2_Interactors-Name
Genes (9): COPS7A COPS4 COPS8 SNRPG CSN2 COPS6 PUS7 CSN3 COPS5
